Gene lists read by software from the paper's tables and supplementary files (Rummagene). Names were converted to human gene symbols, whatever the organism studied; row order is not kept.

Genes (15): SPOP, BRD4, YTHDF1, KDM4A, YTHDF2, DAXX, EBF1, SFPQ, TAF15, NONO, DDX3X, YBX1, YTHDF3, HSF1, YAP1
Column: fonc-15-1509457.nxml-Table_4-Protein

Paper: PMC11913689
